Paper: PMC5321647
Source: Rummagene, which extracts columns of genes from supplementary tables. Genes are given as human symbols even where the study used another organism, and not in the table's order.

Column: v1.xml-Table_1-Protein; v1.xml-Table_1-Human_Gene
Genes (7): ECE1, ECE2, EDN1, EDN2, EDN3, EDNRA, EDNRB
